Gene lists read by software from the paper's tables and supplementary files (Rummagene). Names were converted to human gene symbols, whatever the organism studied; row order is not kept.

Genes (50): ABCA8, IBSP, MYB, PGF, CPE, SLC29A2, ITGA7, ABCC3, PPP1R13L, DUSP5, PLAU, BMPR1B, SLC1A3, HMOX1, NCF2, PHLPP1, NTRK2, KRT17, PTGS1, ABCB1, PDE4D, PCSK1, FGFR3, ADCY2, NCAM1, CP, GSN, RELB, ADRA2C, SLC6A15, S1PR1, IL6, MYOCD, GAP43, SPRY1, EFNA1, RBPJ, PTGES, NMB, F2R, ETV1, CACNA1G, CCL28, GAL, SERPINI1, EDNRB, FZD5, CHRM3, BIRC3, SLC40A1
Column: 41598_2017_5780_MOESM8_ESM.xls-Sheet1-Unnamed_3
Caption: signalling events, the MYOCD gene was significantly upregulated in FFs compared to NFs (Table **S7**)  S7

Genes (51): ABCC3, PGF, HMOX1, S1PR1, CP, CCL28, BIRC3, PHLPP1, NCAM1, ABCB1, SPRY1, PCSK1, FGFR3, ABCA8, IBSP, SLC40A1, RELB, PDE4D, ITGA7, MYB, ADCY2, ETV1, MMP12, PLAU, SLC29A2, F2R, MYOCD, EDNRB, CHRM3, GAP43, GSN, SERPINI1, EFNA1, KRT17, PPP1R13L, GAL, NMB, NTRK2, BMPR1B, CACNA1G, CPE, SLC1A3, NCF2, RBPJ, IL6, PTGS1, DUSP5, PTGES, ADRA2C, SLC6A15, FZD5
Column: 41598_2017_5780_MOESM8_ESM.xls-Sheet1-Unnamed_4
Caption: signalling events, the MYOCD gene was significantly upregulated in FFs compared to NFs (Table **S7**)  S7

Genes (123): PHOSPHO1, ZMYND10, RBPJ, HMOX1, KCNA1, ADRA2C, SLC29A2, TET3, CPA4, SLC1A3, CCN3, GPX3, IBSP, ABCC3, CORIN, PGF, PTGES, GSN, BIRC3, PCSK1, MMP10, GJC2, MYB, IRX3, ARSB, GCNT1, SYNPO, EPHB6, GAL, CHRDL2, PCDHB7, HAS1, LMO3, LRP4, PTPRQ, PPP1R13L, CHD5, PTGS1, PROS1, ANGPTL4, BMPR1B, RUNDC3B, CCN5, SERPING1, SCG2, SOD3, CST2, EPB41L3, MYOCD, CLGN, KRT17, FGFR3, CD34, SCN3A, CYTIP, FRZB, ABCB4, MECOM, COMP, ETV1, ASTN1, CTSS, FBLN1, FUCA1, CKB, ABCB1, DLX3, PHLPP1, EDNRB, PLCE1, SSX2IP, FCRLB, PDK4, IL6, CDC50B, EFNA1, CHRM3, CHI3L2, MFGE8, ERMN, CP, S1PR1, SEMA5A, F2R, HSPB6, RASSF2, IL33, NTRK2, CTSH, NMB, ITGA7, PDE4D, PLAU, SGCA, TAGLN3, SLC40A1, IGFBP5, NCF2, RELB, WNT9A, NTF3, PPP1R3C, WNT16, TBX1, FOLR1, CACNA1G, GLDC, NCAM1, HNMT, EEF1A2, HSD11B1, CTSK, COL6A6, TNNC1, IL36B, SERPINI1, ZNF521, PMEL, TCN2, CCL28, CPE, ST6GALNAC2, SERPINB7
Column: 41598_2017_5780_MOESM7_ESM.xls-Sheet1-Unnamed_3
Caption: increased whereas the IL-33 gene expression was decreased in FFs compared to NFs (Table **S6**)  S6

Genes (124): KRT17, EFNA1, A4GALT, BMPR1B, PHOSPHO1, CTSH, MMP12, ZNF521, ANGPTL4, MYB, COMP, TET3, PDE4D, PTGES, IBSP, IL6, GJC2, CP, HSPB6, GCNT1, FUCA1, SSX2IP, CYTIP, ABCC3, CD34, ABCB4, BIRC3, CCN5, PCSK1, ASTN1, GLDC, CLGN, CHI3L2, SLC29A2, PMEL, SOD3, PCDHB7, TNNC1, WNT16, HAS1, CST2, PPP1R13L, LRP4, COL6A6, ERMN, CTSK, ST6GALNAC2, ADRA2C, EPB41L3, PLCE1, ETV1, PGF, FCRLB, TBX1, RUNDC3B, SCN3A, EEF1A2, HSD11B1, SLC40A1, NTF3, DLX3, ITGA7, MMP10, EPHB6, IL36B, FOLR1, PLAU, SYNPO, MECOM, RASSF2, GPX3, PPP1R3C, CPE, PTPRQ, GSN, CTSS, EDNRB, FRZB, CHRM3, CORIN, WNT9A, CDC50B, S1PR1, MFGE8, PROS1, SERPING1, ZMYND10, CCL28, RBPJ, NMB, GAL, KCNA1, F2R, ARSB, ABCB1, HMOX1, IGFBP5, SEMA5A, NTRK2, PTGS1, NCF2, LMO3, SERPINI1, CPA4, CHD5, TAGLN3, FGFR3, MYOCD, NCAM1, PHLPP1, CHRDL2, TCN2, CKB, IL33, SLC1A3, RELB, PDK4, SCG2, HNMT, IRX3, FBLN1, SERPINB7, SGCA, CACNA1G
Column: 41598_2017_5780_MOESM7_ESM.xls-Sheet1-Unnamed_4
Caption: increased whereas the IL-33 gene expression was decreased in FFs compared to NFs (Table **S6**)  S6

Genes (583): CA5B, SCN1B, CTSF, ATP1B1, MT1E, FGFBP2, DDIT4, LOXL2, CTSK, HSD17B14, KAZALD1, ZNF853, CTSS, CTSD, AJUBA, RAB27B, GAB2, TMX4, AGER, TMEM182, VWCE, INSIG1, RAET1G, PRG4, MANEAL, ABCB1, GALNT15, SLC46A3, ERMN, WWTR1, MMP2, FUOM, EDNRB, PTGS1, ADCY2, HPD, TBC1D4, CCDC69, CDS1, ADAMTSL4, INPP4B, AOC3, EPHX4, C2, FBXW10B, SLC44A2, CDH5, CNIH2, ENTPD4, NME5, GFOD1, KIT, SIGLEC15, SHISA3, CTSH, TMEM54, LHX9, TMT1A, LAYN, PLCE1, RASD2, DOK1, ASTN1, WNT9A, CCDC181, PAMR1, OGN, PRICKLE2, CAB39L, SLC6A15, DENND2A, AARD, IL33, THBS3, FAM171B, HSPB6, TMCC3, IGFBP5, FBXO27, HAUS4, WNT16, CFB, TBX1, KHDRBS3, FAM81A, SEZ6L, SH3BGRL2, GLDC, TM4SF1, NTM, EXOC6, G0S2, SHROOM3, PCK2, SBSN, SLC6A17, GNS, GALNT16, PCOLCE2, HTRA3, SCN3A, SPINT2, PRELP, PTPRQ, HMGCS1, LMO7, SLC6A9, NTF3, COMP, IRX3, CEP290, KLHL30, PDZD7, SLC7A2, CCL28, SHMT2, TMEM86A, TSKU, IGSF9, USP49, LRP4, STAMBPL1, CD34, ZIM2, TESK2, EGR2, ADRA2C, AQP1, HLA-DMA, TSPAN11, SLC7A8, EXOSC7, KITLG, HSD11B1, ANKRD9, PPP1R3C, PGF, LMO4, ZNF365, PRKAA2, ANGPTL2, SYCE2, PRRG4, TK2, FAM78B, SERPINI1, AKAP6, SPCS3, ESYT3, PSG4, TLL2, PITPNC1, LMO3, FYB1, DCLK2, RSPH4A, GPER1, ITGB3, SOCS3, EPB41L3, MVD, SORBS2, MYOM1, TET3, RASSF2, HOXB6, HMOX1, C10orf90, ACAN, CHPF, MAST4, ITGA7, MYB, CCN3, CLGN, FXYD7, TLCD2, ST6GALNAC2, HTRA4, COL6A6, FSCN2, RELB, VEGFB, TCN2, NCF2, FMOD, B4GAT1, NCAM1, IFITM10, CPE, BSN, MYO1E, PTGES, RTN4RL1, PCCA, GUCY1A2, NPC2, CCDC169, B3GALNT1, UCHL3, PIM1, FUCA1, TRIM16, PRSS35, PRUNE2, CHPT1, VCAN, HHAT, PDK4, DHCR7, GPX7, SLC22A23, SCRG1, MMP14, MMP10, HES1, PGGHG, NFKB2, NT5DC3, SLC17A7, CFI, COL5A1, TRPS1, SCN2A, GBA1, ABCC3, NTN1, EBF2, SLC12A8, LGR4, PMEL, CSPG4, IRF7, KDR, ANGPTL5, SCPEP1, GAP43, MSMO1, C1GALT1, CDHR3, PDE4DIP, ENPP2, GPCPD1, PLTP, H2BC11, GINM1, MICAL2, ITFG1, HEXB, IL6, LRRCC1, SGCA, PROM1, CHRM3, LSP1, CKB, ASIC3, TMEM100, SUMF1, CARD11, SCD, RHOB, ANK2, EEF1A2, MAN1C1, MMP15, CIMAP1B, ZBTB34, SCG2, FLI1, FRZB, SSX2IP, MTUS2, MSC, WLS, B4GALT6, MFGE8, KCNC4, UPP1, FAS, ADPRHL1, BMPR1B, SPRN, CTSO, SYNPO, C1QTNF2, PODXL2, SOHLH2, KCNK1, STK17A, KCNA1, IBSP, ADGRF3, EFCAB13, DRAXIN, DDN, PLA2G2A, KANK1, SEMA5A, CLEC3B, ZNF726, CYGB, FOLR1, EBF3, NRIP3, SOBP, HAS1, RASSF8, GALC, HAPLN3, CHD5, F2R, C1QTNF3, MME, CAMK1G, ETV1, CCN5, PRRT4, PCDHB10, DHCR24, EPHB6, RNF157, ARSB, SLC2A13, OTOGL, COL21A1, FHL3, TBC1D9, ENAM, RAB11FIP2, GAREM1, IRX5, LAMB3, RARRES1, PPP1R13L, IGDCC4, RBM20, SIPA1L2, NGF, GPR21, DLX3, SLC40A1, PPM1L, COLEC10, SERPINB7, FGFR3, GSN, TOX, SLC6A6, PHLPP1, CPVL, MEIS1, RRAGD, CPED1, OLFML2A, ADAM11, CREG1, PLXDC1, NMB, ANGPTL7, C9orf43, MTURN, RGS2, DUSP5, SLIT3, HOXB3, TUBB1, RAD51B, RIPOR2, RMDN2, PDE9A, HLX, AGT, STEAP4, YARS1, CLSTN2, CIMAP3, PLPPR4, ANGPTL4, DOK6, SIX4, PDZRN3, GDF5, ROBO4, KCNB1, SLITRK1, A4GALT, UBQLNL, FCRLB, GNGT2, RCAN1, WFDC1, FANK1, MAP3K1, PANK1, PEG3, TYMP, SPRY1, KYNU, MYORG, SNED1, TRPV6, CP, LAG3, FBLN1, RUNDC3B, CDC42BPG, COXFA4L2, PTCHD4, GDF1, C5orf63, PDE4D, RABGAP1, STATH, UNC13A, PIGP, ATF3, RBPJ, ASAH1, GJC2, CACNA1A, ZSWIM4, SYTL2, OAF, TMOD2, HSD17B7, MAP3K9, PIK3IP1, H2BC5, CCND2, GBGT1, GTF2H2, HLA-DMB, PLXNB1, PHOSPHO1, ZNF699, FGFRL1, S1PR1, PAX8, ADCY5, PGAP1, AIF1L, GNPTG, SERPING1, ABCA8, HNMT, MICOS10, SAMD5, SPX, CHI3L2, FRMD5, EFNA1, CHRDL2, GREB1L, B4GALT1, FZD5, ITGB7, BIRC3, FGF7, AUTS2, FAM20A, LYPD1, ITGB8, HOXB4, LRRTM2, MEGF9, EHHADH, SOD3, HMGCR, TMEM179, AK3, CYTIP, NFIL3, SLC29A2, NFYB, FAM149A, QRICH2, ADH6, PCYOX1, OLFML1, ZMYND10, CST2, PLAU, RIPK4, TSPAN3, HID1, OTULINL, NTRK2, GPNMB, GPR68, INMT, LNX1, NHLRC3, NHERF2, FXYD1, CLU, MMP24, ELFN2, PROS1, CFD, CORIN, GRB7, SIGIRR, GALNT12, PCSK1, MYOCD, CYB5R2, C19orf33, SLC43A2, ODAD2, CERS1, MARCHF2, NFKBIE, ABI3, OPTN, TFAP2B, GHR, PAM, GLYCTK, GAL, EMILIN2, CD47, TPP1, SLC35G2, ADARB1, RASL12, ZNF521, ANO1, KRT17, MINDY4, DUSP4, SLC1A3, LARGE1, H2BC12, PCDHB7, TAGLN3, PIK3R3, CDC50B, P4HA3, EFR3B, RGS7, NQO1, SCN2B, HOXB2, GPX3, ZNF385D, TRIM7, FCRLA, PSG9, AMACR, SMAD6, TNFRSF11B, TNFAIP8, TNNC1, REXO5, ASAP3, LRRN4CL, NBEAL2, MVK, ABCB4, PRSS36, NR4A3, OSBP2, SPRY2, CPA4, GPC6, MECOM, TVP23A, ITGA6, GRN, ASPA, NPTXR, GCNT1, BTC, FNDC5, MPST, SOX6, TGFB3, CACNA1G, PPP1R13B, STRA6, TFEB, KCNMA1
Column: 41598_2017_5780_MOESM10_ESM.xls-cythia_clusts_table_csv-EnsemblID
Caption: more than a two-fold change and which were statistically significant (p < 0.05; Table **S1**)  S9

Genes (583): FLI1, ODAD2, NCF2, MANEAL, PMEL, RHOB, GAL, TFEB, SLC7A8, TSKU, WFDC1, MYORG, MMP14, EGR2, ADAM11, CIMAP3, RASD2, NTN1, RAB27B, MAN1C1, SEMA5A, P4HA3, SEZ6L, CEP290, STK17A, NT5DC3, MMP2, RASSF8, B4GAT1, CPA4, MYO1E, NTM, SCG2, CLEC3B, GINM1, RASL12, SYTL2, H2BC5, RABGAP1, ANKRD9, ITGA7, FHL3, DOK1, HID1, KANK1, CTSH, PLPPR4, EDNRB, NFIL3, SHMT2, SCN3A, KAZALD1, NHERF2, FXYD1, INSIG1, CHRM3, SPRY2, CTSS, AMACR, THBS3, PLA2G2A, RSPH4A, KHDRBS3, BIRC3, ABCB4, PIM1, VEGFB, GAREM1, EXOC6, RAB11FIP2, GLDC, CDC50B, HAS1, PROS1, TMEM54, PLCE1, CTSK, TK2, LAG3, TRPV6, AQP1, CFI, CTSO, AK3, PLAU, C1GALT1, BTC, TRPS1, SPRN, ADH6, IRX5, LOXL2, ROBO4, PRG4, IGSF9, PRELP, SERPING1, PCYOX1, PITPNC1, LYPD1, FAM149A, LMO7, CDHR3, ADRA2C, GPNMB, TET3, RCAN1, FZD5, CP, IRX3, MSC, GPX7, PCOLCE2, FBLN1, ZBTB34, GPCPD1, HTRA3, DDIT4, SLC22A23, KDR, CREG1, LAMB3, GRN, AKAP6, GJC2, PPP1R13L, C2, CYTIP, CACNA1G, LNX1, CCND2, TLCD2, PTCHD4, SLIT3, TRIM7, C10orf90, HES1, CIMAP1B, SLC6A17, ABCC3, SOBP, PDE4D, MVK, ZNF853, TBX1, SCO2, OTOGL, FCRLB, FANK1, CTSD, ADARB1, PCK2, PAM, PPP1R3C, RTN4RL1, ST6GALNAC2, SPINT2, SCD, ADAMTSL4, SYCE2, DLX3, EMILIN2, DDN, LSP1, WLS, C1QTNF3, GFOD1, KITLG, B3GALNT1, FRMD5, TRIM16, SLC6A15, FAM171B, USP49, SSX2IP, CHPF, HLA-DMB, TMEM179, PRUNE2, GPER1, NMB, HOXB3, SLC17A7, STEAP4, SYNPO, EPHB6, GSN, SCN2B, SIX4, FBXW10B, CYB5R2, SLC12A8, FAM78B, GBGT1, RIPOR2, KCNK1, IL33, ADCY2, ENAM, HMGCR, FSCN2, MEGF9, MT1E, NPC2, IGDCC4, LHX9, AARD, PGAP1, HMOX1, UPP1, MAP3K1, SMAD6, CAB39L, TNNC1, HSD17B14, RNF157, CACNA1A, DHCR7, ETV1, EXOSC7, SLC43A2, HSPB6, HAPLN3, MMP10, ZNF521, RELB, BSN, NCAM1, AGER, PIK3R3, HLA-DMA, ADGRF3, GTF2H2, AUTS2, CERS1, PRICKLE2, TAGLN3, SERPINB7, HHAT, SIGIRR, EBF3, B4GALT1, TM4SF1, HPD, MVD, PLXDC1, LRRTM2, LRRN4CL, TSPAN11, OGN, SHROOM3, CST2, FNDC5, PIGP, EFNA1, G0S2, TMEM100, GNPTG, RAET1G, LMO4, PRRG4, NTF3, TLL2, COLEC10, PHLPP1, NR4A3, GREB1L, HEXB, DUSP5, DOK6, ZIM2, ABI3, TNFAIP8, GHR, ATF3, SIGLEC15, SOHLH2, EPHX4, C9orf43, MICOS10, ANK2, SPX, DENND2A, CCL28, SORBS2, GRB7, CAMK1G, MSMO1, SLC35G2, TUBB1, EFCAB13, RBPJ, ELFN2, LGR4, VWCE, CHRDL2, GAB2, SCPEP1, FGF7, GALNT16, TMEM86A, ZNF699, SHISA3, STRA6, GPC6, PLTP, TMOD2, SLC46A3, CPVL, ASPA, ANO1, FGFBP2, OLFML2A, LRRCC1, RARRES1, COL6A6, DCLK2, RMDN2, SIPA1L2, GUCY1A2, ATP1B1, SBSN, KLHL30, OPTN, FMOD, MYOCD, MMP15, HSD17B7, FGFRL1, CARD11, ESYT3, PHOSPHO1, GNS, MTUS2, PTPRQ, AIF1L, WNT9A, B4GALT6, SLC1A3, ADPRHL1, SLITRK1, FYB1, CCN5, TPP1, ANGPTL2, PDZD7, RGS7, SUMF1, ADCY5, MTURN, MFGE8, NBEAL2, RGS2, UNC13A, SCN1B, HOXB4, QRICH2, CPED1, COXFA4L2, PDK4, PDZRN3, PCDHB10, NFKBIE, ASIC3, CD34, GALC, DUSP4, SH3BGRL2, PEG3, CHI3L2, IBSP, EHHADH, YARS1, GPR68, IFITM10, LAYN, BMPR1B, PCCA, ITFG1, AOC3, FXYD7, WWTR1, COL5A1, IL6, SLC44A2, PTGES, STATH, CHD5, MINDY4, MICAL2, EEF1A2, ANGPTL4, TFAP2B, PTGS1, ITGA6, INPP4B, CDS1, WNT16, GDF5, MAP3K9, TYMP, TMX4, FUCA1, COMP, SLC40A1, PIK3IP1, ASAP3, TOX, EFR3B, ITGB3, H2BC12, CSPG4, INMT, NGF, COL21A1, RAD51B, CDC42BPG, TNFRSF11B, ZNF365, CNIH2, LRP4, FOLR1, FRZB, PSG4, TVP23A, UBQLNL, CCDC181, LMO3, MYB, TMEM182, NTRK2, EPB41L3, NRIP3, EBF2, PDE9A, CA5B, CKB, KCNA1, SAMD5, PDE4DIP, PPM1L, HMGCS1, ENTPD4, TMT1A, ACAN, ABCA8, FCRLA, CCDC169, TMCC3, ARSB, GPX3, HAUS4, RUNDC3B, STAMBPL1, TCN2, PCDHB7, GCNT1, OSBP2, PLXNB1, AJUBA, SCRG1, GDF1, RIPK4, SOCS3, SPCS3, CTSF, ZNF385D, SLC2A13, PPP1R13B, ITGB8, CFD, C1QTNF2, H2BC11, ITGB7, HSD11B1, CFB, PCSK1, CORIN, MARCHF2, GAP43, RRAGD, SLC6A9, HLX, CLSTN2, NQO1, CDH5, PRSS35, TESK2, PROM1, MMP24, PAMR1, AGT, HOXB2, SLC29A2, HNMT, CYGB, NHLRC3, ENPP2, LARGE1, RBM20, S1PR1, SOD3, SGCA, ANGPTL7, DRAXIN, NPTXR, MEIS1, KCNC4, PGF, PODXL2, GPR21, TGFB3, TBC1D4, NBL1, KCNB1, SERPINI1, KCNMA1, ANGPTL5, IGFBP5, UCHL3, SLC7A2, FAM20A, GALNT15, MYOM1, PANK1, PAX8, GNGT2, PSG9, OLFML1, CD47, SLC6A6, MAST4, HTRA4, TBC1D9, FGFR3, ASTN1, FBXO27, NME5, ZSWIM4, TSPAN3, CPE, CLGN, ZNF726, KRT17, PRRT4, MPST, VCAN, FUOM, SNED1, ERMN, GALNT12, A4GALT, ZMYND10, HOXB6, C5orf63, NFKB2, F2R, GLYCTK, CCDC69, CHPT1, FAS, MECOM, SCN2A, OAF, KIT, MME, CLU, PRKAA2, PRSS36, ABCB1, DHCR24, RASSF2, KYNU, GBA1, C19orf33, NFYB, PGGHG, SPRY1, IRF7, FAM81A, OTULINL, ASAH1, SOX6
Column: 41598_2017_5780_MOESM10_ESM.xls-cythia_clusts_table_csv-Gene
Caption: more than a two-fold change and which were statistically significant (p < 0.05; Table **S1**)  S9

Genes (53): NTRK2, SERPING1, PROS1, ABCB4, COXFA4L2, ARSB, PTGS1, CTSH, PLAU, FGFR3, SGCA, HSD11B1, PLCE1, CHRM3, PGF, ABCA8, WNT16, FZD5, COL6A6, IL6, ABCB1, ITGA7, INPP4B, P4HA3, CST2, PTGES, GCNT1, GALNT12, ADCY2, CDS1, TNNC1, STATH, RELB, MAN1C1, CFD, EDNRB, KYNU, DUSP5, F2R, NTF3, PHOSPHO1, IBSP, CACNA1G, MECOM, BIRC3, FUCA1, COMP, CTSS, CTSK, GLDC, WNT9A, ABCC3, CKB
Column: 41598_2017_5780_MOESM6_ESM.xls-Sheet1-Unnamed_3
Caption: disease association, pathway commons, and WikiPathways analyses of the 246 differentially expressed genes (Tables **S5**)  S5

Genes (54): TNNC1, CTSK, HSD11B1, PGF, IL6, ABCB1, CDS1, SGCA, PLAU, STATH, P4HA3, WNT9A, GLDC, GALNT12, PTGS1, NTRK2, NTF3, ABCA8, SERPING1, RELB, IBSP, KYNU, COMP, MAN1C1, CKB, ADCY2, FUCA1, F2R, MECOM, DUSP5, CFD, CACNA1G, PLCE1, COXFA4L2, EDNRB, ARSB, COL6A6, CTSS, ABCC3, ITGA7, INPP4B, CHRM3, PROS1, GCNT1, WNT16, ABCB4, FGFR3, CTSH, FZD5, CST2, A4GALT, BIRC3, PHOSPHO1, PTGES
Column: 41598_2017_5780_MOESM6_ESM.xls-Sheet1-Unnamed_4
Caption: disease association, pathway commons, and WikiPathways analyses of the 246 differentially expressed genes (Tables **S5**)  S5

Genes (151): SPX, FRZB, PHLPP1, MECOM, SLC40A1, HMOX1, FCRLA, MYB, CP, CFD, STATH, SOD3, EBF2, IL33, RELB, CCN5, PTGS1, CHRM3, AIF1L, PCSK1, TET3, EBF3, MFGE8, CD34, RAET1G, CDS1, CTSS, KRT17, CHRDL2, NPTXR, SYTL2, SCG2, ARSB, C1QTNF2, SPRY1, CCN3, MMP24, LRP4, DLX3, CLGN, BMPR1B, S1PR1, PROS1, IGFBP5, RIPK4, ABCB1, NCF2, PMEL, IL36B, CORIN, CPE, BIRC3, COMP, TNNC1, MYOCD, SEMA5A, ETV1, SLC29A2, HNMT, FNDC5, ADAMTSL4, TAGLN3, GAP43, ASTN1, PPP1R13L, CPA4, KCNA1, OLFML2A, CST2, IBSP, PLCE1, MYOM1, PLAU, SERPINI1, ERMN, NTRK2, RBPJ, CHI3L2, F2R, SCN3A, DUSP5, RASD2, PHOSPHO1, HAPLN3, CACNA1G, ANGPTL5, SERPING1, KCNK1, EDNRB, ZNF521, TBX1, PRRG4, IL6, WNT16, CNIH2, GJC2, WNT9A, MMP10, MAP3K9, CKB, SLIT3, CTSK, GSN, ANGPTL4, NTF3, CCL28, TLL2, PTPRQ, ABI3, EMILIN2, KYNU, FIBCD1, SNED1, FOLR1, VWCE, ITGA7, SLC6A17, FGFR3, GCNT1, NMB, DRAXIN, EPHB6, IRX3, PPM1L, SGCA, RAB27B, SLC6A15, AKAP19, PDE4D, COL6A6, GPX3, FBLN1, ADRA2C, FZD5, TCN2, HAS1, ADCY2, ABCB4, CTSH, SLC1A3, NCAM1, KCNB1, EFNA1, GAL, PSG4, ABCC3, HSD11B1, PRELP, PGF, SOBP, HTRA4
Column: 41598_2017_5780_MOESM5_ESM.xls-Sheet1-Unnamed_3
Caption: out detailed GO (gene ontology) enrichment analysis of the 246 differentially expressed genes (Table **S4**)  S4

Genes (152): ABI3, ABCB4, ADCY2, ABCC3, WNT16, STATH, TBX1, CCL28, SPX, IL33, MFGE8, ABCB1, ZNF521, ADRA2C, MYOCD, FZD5, CST2, COMP, RASD2, PLAU, PPM1L, CPA4, ARSB, COL6A6, PRELP, KRT17, RAET1G, RBPJ, CKB, PLCE1, SNED1, CCN5, SOBP, SLC40A1, CTSH, SERPING1, F2R, TET3, LRP4, HSD11B1, PPP1R13L, SLIT3, SPRY1, ITGA7, CACNA1G, EDNRB, CD34, IGFBP5, HAS1, MAP3K9, NCF2, FBLN1, AIF1L, MECOM, TAGLN3, CLGN, EBF3, CHRDL2, GAP43, FNDC5, PMEL, PTPRQ, CORIN, SERPINI1, SLC29A2, CPE, ADAMTSL4, IL6, WNT9A, ANGPTL5, EMILIN2, CP, PGF, AKAP19, CTSS, KCNA1, EFNA1, ERMN, DUSP5, GPX3, CDS1, OLFML2A, IBSP, SLC6A17, PSG4, SGCA, S1PR1, GAL, FIBCD1, MYB, CTSK, PROS1, SYTL2, GSN, HNMT, PCSK1, CHI3L2, NTF3, BIRC3, NMB, PDE4D, SLC6A15, SEMA5A, MMP10, NCAM1, NTRK2, GJC2, KCNK1, KYNU, BMPR1B, MMP24, TNNC1, FCRLA, HMOX1, SPON1, RELB, RAB27B, TLL2, VWCE, ASTN1, EBF2, PRRG4, FRZB, HAPLN3, MMP12, TCN2, RIPK4, DLX3, ANGPTL4, ETV1, IL36B, DRAXIN, SCG2, SCN3A, SLC1A3, CFD, GCNT1, PTGS1, EPHB6, CHRM3, PHLPP1, HTRA4, PHOSPHO1, FGFR3, IRX3, CNIH2, SOD3, C1QTNF2, KCNB1, MYOM1, FOLR1, NPTXR
Column: 41598_2017_5780_MOESM5_ESM.xls-Sheet1-Unnamed_4
Caption: out detailed GO (gene ontology) enrichment analysis of the 246 differentially expressed genes (Table **S4**)  S4

Genes (220): TRIM7, RELB, EPHB6, EFNA1, CACNA1G, FOLR1, FBLN1, ASTN1, LRP4, TCN2, MYOCD, ZNF385D, RASSF2, CYB5R2, ABI3, HSD11B1, CDS1, STATH, CCN5, SERPINI1, LRRTM2, ITGA7, TBX1, TOX, HMOX1, MMP12, INPP4B, ST6GALNAC2, STAMBPL1, PGF, CCDC69, SLC6A15, IL6, SERPINB7, SOBP, ADRA2C, PRRT4, NEFL, COL6A6, PROS1, CTSS, TET3, CTSH, DRAXIN, RAET1G, CHI3L2, COXFA4L2, GSN, GALNT12, SLIT3, MYB, FCRLB, SLC40A1, PTGS1, KYNU, KCNA1, RIPK4, FNDC5, ANGPTL4, PITPNC1, ABCA8, LHFPL2, ERMN, TMEM179, EBF2, SLC29A2, PTPRQ, OSBP2, ODAD2, F2R, WNT16, IBSP, ARSB, CORIN, PPM1L, TNNC1, CHD5, CNIH2, RASD2, EPB41L3, PRG4, ZMYND10, CLGN, IRX3, PCSK1, DUSP5, NCF2, CDHR3, ZNF280B, P4HA3, OLFML2A, DENND2A, PRRG4, COMP, A4GALT, FANK1, CD34, SLC1A3, ABCB1, CPE, TAGLN3, ABCB4, VWCE, FZD5, CYTIP, HAPLN3, GCNT1, KCNB1, BIRC3, GJC2, NTRK2, SYTL2, CST2, KRT17, SIGLEC15, SGCA, ABCC3, ESYT3, LRRN4CL, SYNPO, SPON1, MAN1C1, MAP3K9, KCNK1, SNED1, CHRDL2, RAB27B, ADAMTSL4, SPRY1, CAMK1G, C1QTNF2, LYPD1, PHLPP1, FCRLA, MYOM1, GPX3, MFGE8, FGFR3, MTUS2, DLX3, CDC50B, LMO3, FRMD5, PHOSPHO1, CP, GLDC, PTGES, BMPR1B, EBF3, ETV1, HSPB6, PPP1R13L, PRELP, AKAP19, MECOM, ADCY2, SOD3, PDK4, TTC9, IGFBP5, PLCE1, EFR3B, ADPRHL1, SERPING1, FAM78B, HID1, S1PR1, SYPL2, PCDHB7, TLL2, EDNRB, VSTM2L, GAL, AIF1L, MMP10, G0S2, SLC6A17, HNMT, EPHX4, RUNDC3B, CPA4, SCN3A, SSX2IP, NPTXR, ZNF853, EEF1A2, SPX, WNT9A, PSG4, SIPA1L2, GAP43, EMILIN2, SEMA5A, ZNF521, ANGPTL5, FRZB, CCL28, OTULINL, RBPJ, CTSK, PDE4D, HSD17B14, PPP1R3C, SCG2, CKB, NMB, PLAU, FIBCD1, HAS1, CHRM3, PMEL, MMP24, GREB1L, KLHL30, CFD, FUCA1, NTF3, GALNT15, HTRA4, NCAM1
Column: 41598_2017_5780_MOESM2_ESM.xls-Sheet1-Gene
Caption: factor (SRF), and its expression was significantly upregulated in FFs compared to NFs (Table **S1**)  S1

Genes (223): LMO3, TET3, CTSK, IL33, CHRDL2, CCL28, FCRLB, BMPR1B, SCG2, RASSF2, EPHX4, TAGLN3, PROS1, MAP3K9, LHFPL2, EFR3B, ABCB4, EPB41L3, IBSP, CHD5, IGFBP5, ZMYND10, GALNT15, CPA4, NEFL, VWCE, ITGA7, PITPNC1, ABCB1, RASD2, PPM1L, PHOSPHO1, CHRM3, TLL2, CCDC69, SPX, CPE, GALNT12, SLC1A3, TTC9, CST2, LRRN4CL, ADPRHL1, ABCC3, PCDHB7, DUSP5, LRP4, PPP1R3C, EFNA1, ADCY2, CDHR3, GAL, TOX, PGF, PRG4, AKAP19, NMB, ERMN, CACNA1G, COXFA4L2, ESYT3, EPHB6, SEMA5A, IL6, CP, CDC50B, SPON1, EBF3, MECOM, SSX2IP, NCAM1, CYB5R2, VSTM2L, TCN2, FRZB, KLHL30, RBPJ, PDE4D, LYPD1, RIPK4, HMOX1, FZD5, DRAXIN, MMP12, STATH, NCF2, NTRK2, HTRA4, EDNRB, SLIT3, SERPINI1, EBF2, GPX3, TRIM7, SCN3A, OTULINL, FAM78B, SOD3, PLAU, DLX3, F2R, EMILIN2, CHI3L2, DENND2A, ADAMTSL4, IRX3, KCNA1, BIRC3, ARSB, PSG4, FRMD5, PTPRQ, EEF1A2, LRRTM2, RAET1G, SERPING1, CDS1, MMP24, NTF3, TMEM179, KYNU, TNNC1, ETV1, C1QTNF2, KRT17, P4HA3, CTSS, HSPB6, SIGLEC15, AIF1L, SGCA, GLDC, SYPL2, GSN, CNIH2, ABI3, PRRT4, SPRY1, FNDC5, ABCA8, ANGPTL4, FOLR1, CYTIP, SLC40A1, MAN1C1, MFGE8, PRRG4, TBX1, HSD11B1, PTGS1, HSD17B14, INPP4B, MTUS2, HAS1, FANK1, ZNF521, CD34, FIBCD1, ASTN1, CCN3, SNED1, GREB1L, GJC2, PDK4, GAP43, WNT16, HID1, ZNF853, CTSH, COL6A6, SLC6A15, KCNK1, CLGN, ADRA2C, MYOCD, MYB, ZNF385D, PPP1R13L, ANGPTL5, SOBP, G0S2, S1PR1, FUCA1, MYOM1, FCRLA, FGFR3, RAB27B, PLCE1, HAPLN3, CORIN, PMEL, SLC29A2, STAMBPL1, OLFML2A, SIPA1L2, COMP, OSBP2, SYNPO, PRELP, ST6GALNAC2, FBLN1, ZNF280B, CAMK1G, KCNB1, HNMT, ODAD2, CFD, WNT9A, SLC6A17, PCSK1, PTGES, CKB, MMP10, RUNDC3B, GCNT1, SERPINB7, IL36B, CCN5, RELB, A4GALT, NPTXR, SYTL2, PHLPP1
Column: 41598_2017_5780_MOESM2_ESM.xls-Sheet1-EnsemblID
Caption: factor (SRF), and its expression was significantly upregulated in FFs compared to NFs (Table **S1**)  S1

Genes (21): KYNU, MMP10, PLAU, MMP24, IL6, PROS1, HMOX1, ABCC3, ADCY2, CORIN, GPX3, SOD3, SERPING1, F2R, ABCB4, PTGS1, ABCB1, PDE4D, HSD11B1, EDNRB, IGFBP5
Column: 41598_2017_5780_MOESM9_ESM.xls-Sheet1-Unnamed_3
Caption: pathway commons, and WikiPathways analyses of the 246 differentially expressed genes (Tables S5 to **S8**)  S8

Genes (22): HMOX1, IGFBP5, F2R, PTGS1, MMP24, CORIN, MMP12, ADCY2, GPX3, IL6, PDE4D, ABCC3, SOD3, PLAU, ABCB4, SERPING1, PROS1, HSD11B1, ABCB1, KYNU, MMP10, EDNRB
Column: 41598_2017_5780_MOESM9_ESM.xls-Sheet1-Unnamed_4
Caption: pathway commons, and WikiPathways analyses of the 246 differentially expressed genes (Tables S5 to **S8**)  S8

Genes (283): PRSS35, SIGLEC15, COXFA4L2, CNIH2, PHOSPHO1, CFD, FAM81A, PRUNE2, IRX3, INPP4B, TMEM179, PDE4D, FUCA1, PLCE1, PPP1R3C, SPRY1, CP, PODXL2, EFNA1, EPHX4, SLC6A17, FBLN1, MYOM1, SLC29A2, SOBP, KIT, HSD17B14, KCNK1, GAP43, FIBCD1, ADRA2C, A4GALT, ZNF280B, DMKN, SSX2IP, ABCB1, TAGLN3, GAL, CCL28, PRRT4, PCDHB7, FNDC5, EFR3B, FZD5, PLXNB1, COL6A6, FCRLB, STAMBPL1, ADCY2, GPC6, LYPD1, ARSB, SYPL2, NTRK2, IGFBP5, KLHL30, TBX1, FABP3, FGF7, ABCC3, DIRAS2, FGFR3, HAS1, CTSK, CACNA1A, RASD2, IL6, NTF3, HTRA4, ABI3, OLFML2A, RELB, S1PR1, MBOAT1, CDC50B, LHFPL2, RNF157, LRRC43, ZNF521, MTUS2, RFLNB, CARD11, ADAMTSL4, CADPS, RIPK4, MMP12, GPR68, F2R, VSTM2L, EGR2, IL33, FAM43A, CYP11A1, SLC1A3, ITGA7, CKB, RASL12, CAMK1G, FMOD, EDNRB, FAM78B, AIF1L, ADPRHL1, GSN, NHERF2, MMP10, GALNT12, SOD3, SPX, NCAM1, GPX3, TCN2, P4HA3, ETV1, PRELP, MECOM, PDK4, LHX9, KCNS1, ABCB4, LRRTM2, OTULINL, CHRDL2, PITPNC1, G0S2, INSYN1, CYTIP, LRRN4CL, CORIN, NEFL, C1QTNF2, ZMYND10, CHD5, EPHB6, COMP, FRMD5, APOL1, ANGPTL4, HAPLN3, CLGN, MAP3K9, TMEM200A, SCRG1, BIRC3, EEF1A2, TRNP1, PTPRQ, MFGE8, LRP4, NIPSNAP3B, KCNA1, GCNT1, ZNF853, KYNU, DUSP5, DLX3, BMPR1B, PTGES, MYOCD, LMO3, PSG4, SEMA5A, KAZALD1, RAET1G, GPR150, EPB41L3, PLEKHA6, CCDC69, AKAP19, SLC43A2, ERMN, PHLPP1, CD34, CRISPLD2, PCSK1, NMB, NTN1, EBF2, PPM1L, NCF2, IL36B, VWCE, SLC6A15, EBF3, RASSF2, SCAMP5, CCNJL, CTSS, PRRG4, SNED1, ASPA, ESYT3, ATF3, TTC9, ST6GALNAC2, MAN1C1, CHI3L2, SBSN, FOLR1, DENND2A, OSBP2, HNMT, ASTN1, FRZB, SERPINI1, SLIT3, GREB1L, CST2, CITED4, SYTL2, HSD11B1, GPNMB, MMP24, ZNF385D, WNT16, SCG2, SCN3A, DOK6, ANGPTL5, CACNA1G, KCND3, FCRLA, CPA4, STATH, CPE, KCNB1, STRA6, EMILIN2, PGF, FANK1, CBX2, GLDC, IGDCC4, GJC2, CDHR3, MICAL2, GUCY1A2, ODAD2, PLAU, TRIM7, DRAXIN, CTSH, NECAB2, ABCA8, KRT17, TLL2, PTGS1, SERPINB7, SLC7A14, SYNPO, SIPA1L2, PRG4, RGS2, HSPB6, TMEM86A, WNT9A, SLC40A1, SERPING1, CDS1, CYB5R2, PMEL, HID1, PROS1, IBSP, GALNT15, TET3, ANGPTL2, NPTXR, RAB27B, CCN5, RBPJ, MYB, TNNC1, TOX, CHRM3, PODN, TMT1A, RUNDC3B, HMOX1, SPON1, CTSF, SGCA, PPP1R13L
Column: 41598_2017_5780_MOESM3_ESM.xls-Sheet_1-All_patients_246_genes
Caption: of the 246 genes between the ‘all patients’ and ‘white Caucasians’ group comparisons (Table **S2**)  S2

Paper: PMC5514109
